Paper: PMC10997719
Source: Rummagene, which extracts columns of genes from supplementary tables. Genes are given as human symbols even where the study used another organism, and not in the table's order.

Column: 10875_2023_Article_1613.nxml-Table_2-Defect
Genes (31): ADA, AICDA, ATM, BTK, CARD11, CARMIL2, CD40LG, CD70, CHD7, DCLRE1C, FOXI3, IL2RA, IL2RG, IL7R, JAK3, KMT2A, KMT2D, LIG4, NFKBIA, NHEJ1, PGM3, PIK3CD, PIK3R1, RAG1, RAG2, SASH3, SKIC2, STK4, TBX1, TNFRSF13B, WAS

Column: 10875_2023_Article_1613.nxml-Table_2-Defect_1
Genes (35): ADA2, ATM, BLNK, C1QA, CARD11, CD40, CR2, CTLA4, CXCR4, DNASE2, DNMT3B, DOCK2, DUOX2, ERCC2, FANCA, GATA2, HYOU1, IGLL1, IKBKB, IKZF1, IRF2BP2, IRF7, LIG4, LRBA, NFKB1, NFKB2, NOD2, PIK3CG, PLCG2, POLG, TCF3, TCIRG1, TOP2B, TRNT1, WDR19

Column: 10875_2023_Article_1613.nxml-Table_2-Defect_2
Genes (32): CTLA4, CYBA, CYBB, DKC1, ELF4, FAS, FCGR3A, FOXP3, GATA2, HAX1, IFNAR1, IL12RB1, IL17RA, JAGN1, LRBA, LYST, MAGT1, MYD88, NCF1, NCF4, PRKCD, RAB27A, SAMD9, SH2D1A, SLC7A7, STX11, STXBP2, TLR3, TNFAIP3, TPP2, UNC13D, XIAP

Column: 10875_2023_Article_1613.nxml-Table_2-Defect_3
Genes (24): ADA2, ATP6AP1, C1S, C2, C5, CARD14, CDC42, CFI, COPA, IFIH1, IL1RN, MEFV, MVK, NFKB1, NLRC4, NLRP3, PEPD, PSTPIP1, RELA, STING1, TNFAIP3, TNFRSF1A, TNFSF13, TRNT1
